Paper: PMC12066244 (part 10 of 11)
Gene lists read by software from the paper's tables and supplementary files (Rummagene). Names were converted to human gene symbols, whatever the organism studied; row order is not kept.

Column: FSN3-13-e70239-s001.xlsx-2-Unnamed_722
Genes (8): CRAT, ERBB4, FAM114A1, MC1R, PUM2, SLC7A1, SYP, VWF

Column: FSN3-13-e70239-s001.xlsx-2-Unnamed_723
Genes (8): ABCC4, CLEC4F, CXCR4, GTF2B, PKLR, RBP2, SUB1, SYNJ1

Column: FSN3-13-e70239-s001.xlsx-2-Unnamed_724
Genes (8): AHSG, ALG1, FABP4, LMF1, PFKFB1, PRKAA1, PRSS3, SHH

Column: FSN3-13-e70239-s001.xlsx-2-Unnamed_725
Genes (8): ARL11, BARD1, CAPS2, CXCR4, HSPB1, TFAM, UBA2, VMP1

Column: FSN3-13-e70239-s001.xlsx-2-Unnamed_726
Genes (8): EGFR, GDF11, GDF7, INPPL1, OPRL1, PTGIS, RAC3, SLC6A4

Column: FSN3-13-e70239-s001.xlsx-2-Unnamed_727
Genes (8): ACOT8, AR, CELA1, EGFR, MMUT, P2RX6, THOC1, TRPV5

Column: FSN3-13-e70239-s001.xlsx-2-Unnamed_728
Genes (8): ADCY6, ANKRD23, CCNA1, FANCD2, IL2RB, IRF2BPL, NCS1, UBA5

Column: FSN3-13-e70239-s001.xlsx-2-Unnamed_729
Genes (8): AAK1, CYP17A1, H3-3A, LEFTY2, POU1F1, PTGDR, SERPINB9, UPP1

Column: FSN3-13-e70239-s001.xlsx-2-Unnamed_730
Genes (8): AGT, BNIP3, CD68, GSR, LCK, NCAPD2, P2RY1, TBL2

Column: FSN3-13-e70239-s001.xlsx-2-Unnamed_731
Genes (8): ACSS3, CSF1R, FOS, GCGR, PNMA1, PRKAA2, SMAD7, XPNPEP2

Column: FSN3-13-e70239-s001.xlsx-2-Unnamed_732
Genes (8): ADCY5, CABP7, CPO, GOT1, LCK, PEBP1, SIRT1, TSPAN3

Column: FSN3-13-e70239-s001.xlsx-2-Unnamed_733
Genes (8): CAPRIN2, EN1, EPHA4, H3-3A, ICAM1, IGFN1, SEMA6D, TSG101

Column: FSN3-13-e70239-s001.xlsx-2-Unnamed_734
Genes (8): AGPS, CBR3, CYP51A1, DERA, HCRT, PPP3CA, RNASEH2A, SLC30A6

Column: FSN3-13-e70239-s001.xlsx-2-Unnamed_735
Genes (8): CHIT1, CYP39A1, IL10, KCNB1, MED14, PPP2R3C, XCL1, XPO1

Column: FSN3-13-e70239-s001.xlsx-2-Unnamed_736
Genes (7): ACE, AKR1D1, GSK3A, HSF1, MCHR1, PRKAG2, TSLIG3A

Column: FSN3-13-e70239-s001.xlsx-2-Unnamed_737
Genes (8): ATP2A1, ATP5F1D, CCR7, CTSA, MAP3K15, MED9, PGLYRP2, SLC44A3

Column: FSN3-13-e70239-s001.xlsx-2-Unnamed_738
Genes (8): APOA4, F7, GPAA1, GPD2, HSPH1, MEOX2, MYOM1, PPP2CA

Column: FSN3-13-e70239-s001.xlsx-2-Unnamed_739
Genes (7): CCL2, MAL, MAP3K9, SFTPA2, SLC10A1, VLDLR, XPNPEP3

Column: FSN3-13-e70239-s001.xlsx-2-Unnamed_740
Genes (8): AGA, ANLN, BRCA2, CFH, DUSP29, GABPB2, MYLK4, PTGS1

Column: FSN3-13-e70239-s001.xlsx-2-Unnamed_741
Genes (8): ADORA2A, ATF3, EFNB2, GCSH, OAS1, SERPINE2, SIRT1, TEX19

Column: FSN3-13-e70239-s001.xlsx-2-Unnamed_742
Genes (8): AMDHD1, AXL, DMC1, DSG4, GAA, PMM2, RPL36A, THBD

Column: FSN3-13-e70239-s001.xlsx-2-Unnamed_743
Genes (8): AKR1B1, CACNG2, CDH2, CSNK2A1, GOLGA6L2, KIT, RSPO4, ZNF681

Column: FSN3-13-e70239-s001.xlsx-2-Unnamed_744
Genes (8): ACY3, GAPDH, HOOK1, MED16, OXNAD1, PEPD, SLC22A12, TP53BP1

Column: FSN3-13-e70239-s001.xlsx-2-Unnamed_745
Genes (8): APOE, CYP11A1, IMMT, MYH1, NPHP3, PCDHAC1, SEMA3D, SPARC

Column: FSN3-13-e70239-s001.xlsx-2-Unnamed_746
Genes (8): C8G, CTSC, CTSD, DHRSX, G6PC2, GPR142, LAMP1, NMB

Column: FSN3-13-e70239-s001.xlsx-2-Unnamed_747
Genes (8): ALOXE3, DRD2, DUT, JUN, KCNV2, PSAT1, RAB4B, ZNF766

Column: FSN3-13-e70239-s001.xlsx-2-Unnamed_748
Genes (8): CCNC, FST, HSPA9, NIN, RHOA, RXFP4, STAR, TRIB2

Column: FSN3-13-e70239-s001.xlsx-2-Unnamed_749
Genes (8): ADRB2, ARRB1, COX20, CR1, MYO1H, PTH, SNX27, UGP2

Column: FSN3-13-e70239-s001.xlsx-2-Unnamed_750
Genes (8): ATP6V0D2, CAMKK2, EDF1, FBLIM1, GPHN, GPN1, GPX1, PPM1A

Column: FSN3-13-e70239-s001.xlsx-2-Unnamed_751
Genes (8): ACKR3, ANXA5, CXCL10, FLT4, METTL21C, MT-ND1, PCCA, SMARCA5

Column: FSN3-13-e70239-s001.xlsx-2-Unnamed_752
Genes (8): IL17A, PFKM, PSMB6, SAMHD1, SCGB1D4, TMX3, UGT2B4, ZNF513

Column: FSN3-13-e70239-s001.xlsx-2-Unnamed_753
Genes (8): CACYBP, H2AC7, HSD17B8, IL1B, IYD, NRARP, PGRMC1, PIK3C3

Column: FSN3-13-e70239-s001.xlsx-2-Unnamed_754
Genes (8): ACTB, CACNA1A, CUBN, FKBP1B, ITK, SLCO4A1, SND1, ZNF692

Column: FSN3-13-e70239-s001.xlsx-2-Unnamed_755
Genes (8): AP5M1, ATP6V1F, CCR9, DSG3, POLR2K, RUSC1, SMAD3, ZNF433

Column: FSN3-13-e70239-s001.xlsx-2-Unnamed_756
Genes (8): ABHD10, ACTL9, AOC3, DECR1, DSE, PCSK9, TLR2, TNF

Column: FSN3-13-e70239-s001.xlsx-2-Unnamed_757
Genes (8): ABHD11, AGPS, ETV3, FLOT2, LIPK, MED13L, OXSM, UGT1A4

Column: FSN3-13-e70239-s001.xlsx-2-Unnamed_758
Genes (8): CLEC4G, COL6A1, DDI2, DLG1, PCDHB7, PRL, UGT1A9, USP39

Column: FSN3-13-e70239-s001.xlsx-2-Unnamed_759
Genes (8): ANGEL1, DNTTIP2, EPHA1, KLC4, LHPP, RASD1, SCAP, WNT9A

Column: FSN3-13-e70239-s001.xlsx-2-Unnamed_760
Genes (8): ABCA2, HSPA4L, KLRG1, NMUR1, PRSS1, RPS27A, SERPINE1, STX6

Column: FSN3-13-e70239-s001.xlsx-2-Unnamed_761
Genes (8): ACHE, CD86, GRIN3B, IRAK4, NUDT6, P2RY10, POMT1, TM4SF1

Column: FSN3-13-e70239-s001.xlsx-2-Unnamed_762
Genes (7): ACTRT3, CYCS, DHDDS, ERP27, PTCHD4, PTGER3, SLC15A4

Column: FSN3-13-e70239-s001.xlsx-2-Unnamed_763
Genes (8): ABCA9, ATP5F1C, MARK4, MLNR, PPP3R1, PTPN11, REG3G, UBA52

Column: FSN3-13-e70239-s001.xlsx-2-Unnamed_764
Genes (8): CWC27, FABP1, GAA, HTR2C, NMNAT1, SSH1, SURF4, TRIM21

Column: FSN3-13-e70239-s001.xlsx-2-Unnamed_765
Genes (8): CHRM5, DIP2C, HHIPL1, JAK2, KIT, LCN15, SLC4A7, TLR3

Column: FSN3-13-e70239-s001.xlsx-2-Unnamed_766
Genes (8): ALDH9A1, EGR1, FGF6, HOXD13, HSD3B7, IL4, PCSK5, PDCD6IP

Column: FSN3-13-e70239-s001.xlsx-2-Unnamed_767
Genes (8): ACO1, CRIPT, LPAR5, MED25, PRPF3, TGFB1, TNF, UBD

Column: FSN3-13-e70239-s001.xlsx-2-Unnamed_768
Genes (8): AGFG1, ARVCF, CEP164, CNR2, PRL, RFC5, SDR9C7, TDRD6

Column: FSN3-13-e70239-s001.xlsx-2-Unnamed_769
Genes (8): DNAAF4, GABARAPL1, IRAK1, JAK2, LHX2, MT-ND5, MYL5, SERPINA7

Column: FSN3-13-e70239-s001.xlsx-2-Unnamed_770
Genes (8): KCNC1, KLHL3, KLK12, KPNA6, NPC1, OGDH, PGBD3, PRKCA

Column: FSN3-13-e70239-s001.xlsx-2-Unnamed_771
Genes (8): APOO, CDHR3, ESPL1, H3C10, HPN, SIPA1, SLC30A8, TP53

Column: FSN3-13-e70239-s001.xlsx-2-Unnamed_772
Genes (8): ACTR3C, ADAM17, ERBB2, GRIN1, KRT71, KYNU, MPP7, PABPC1

Column: FSN3-13-e70239-s001.xlsx-2-Unnamed_773
Genes (8): CASP9, CDK9, GPC4, HTR6, MAP3K20, SCD, SLC13A3, TNNT3

Column: FSN3-13-e70239-s001.xlsx-2-Unnamed_774
Genes (8): AXIN1, CDK8, G6PC3, GPRC6A, GZMB, PTS, VPS25, ZNF703

Column: FSN3-13-e70239-s001.xlsx-2-Unnamed_775
Genes (8): ACYP2, AUH, CCND3, FXYD2, GPR88, NAPA, PLAU, TAS1R3

Column: FSN3-13-e70239-s001.xlsx-2-Unnamed_776
Genes (8): COL4A5, DECR2, GLI1, GPHN, HARS1, KLC3, MCHR2, RSAD1

Column: FSN3-13-e70239-s001.xlsx-2-Unnamed_777
Genes (8): ABCB5, ARF6, CHDH, EEF1AKMT2, FFAR3, NPHS2, PPP3CB, RRAGB

Column: FSN3-13-e70239-s001.xlsx-2-Unnamed_778
Genes (8): ABCG8, AKR1C2, ANG, CLEC7A, EBF1, ECI2, PCDHGA12, TAAR8

Column: FSN3-13-e70239-s001.xlsx-2-Unnamed_779
Genes (8): AIM2, CDK5, CYP2B6, GLP1R, HDAC3, HOOK3, OSGEPL1, PRLHR

Column: FSN3-13-e70239-s001.xlsx-2-Unnamed_780
Genes (8): ADAT1, MDH1B, PIGA, PON2, RBL2, SFTPA1, TMPRSS11D, TRPV6

Column: FSN3-13-e70239-s001.xlsx-2-Unnamed_781
Genes (8): ACAT1, BDKRB1, CPB2, POMGNT2, SLC51A, TRMO, VPS4A, ZNF709

Column: FSN3-13-e70239-s001.xlsx-2-Unnamed_782
Genes (8): ADRB3, CPN2, KPNA4, LRRC72, PON2, PPM1L, SLC6A8, TEK

Column: FSN3-13-e70239-s001.xlsx-2-Unnamed_783
Genes (7): ARHGEF3, CCN2, FABP4, GSTA1, PKLR, PPM1D, SPTLC2

Column: FSN3-13-e70239-s001.xlsx-2-Unnamed_784
Genes (8): ASGR1, BLMH, CHRNA10, LGALS4, ORM1, PEX2, RBKS, SLC2A1

Column: FSN3-13-e70239-s001.xlsx-2-Unnamed_785
Genes (7): GALK2, IPPK, MAF, PCDHA9, SOD3, TAAR6, UGT1A1

Column: FSN3-13-e70239-s001.xlsx-2-Unnamed_786
Genes (8): ATP8A2, CYP4F22, PDIA4, PLA2G7, PNP, PRKCG, PRSS36, RPS6KB1

Column: FSN3-13-e70239-s001.xlsx-2-Unnamed_787
Genes (7): BCHE, DCUN1D2, GRK3, LEP, MAPK4, NDUFV1, TBL2

Column: FSN3-13-e70239-s001.xlsx-2-Unnamed_788
Genes (8): ABCB4, ANGEL2, BMP2K, CNTROB, EPB41L5, RAF1, TKFC, UTS2

Column: FSN3-13-e70239-s001.xlsx-2-Unnamed_789
Genes (8): COL9A1, CORIN, NPY2R, PFKM, SEMA6C, SERPINA6, SLC25A17, TBL2

Column: FSN3-13-e70239-s001.xlsx-2-Unnamed_790
Genes (8): ANGEL2, C12orf60, CDK19, CERS2, CSPG5, ENGASE, GABBR2, PECR

Column: FSN3-13-e70239-s001.xlsx-2-Unnamed_791
Genes (8): ADCY5, HMGCR, IL2, OFD1, PGRMC1, PPA2, TWIST1, VAT1L

Column: FSN3-13-e70239-s001.xlsx-2-Unnamed_792
Genes (8): CASP3, FGF10, HOXA6, MAP1LC3B, PPP5C, PRKN, TUFM, YIPF7

Column: FSN3-13-e70239-s001.xlsx-2-Unnamed_793
Genes (8): CYP27A1, EPHA4, FCER1A, IL2, PDGFRA, PLA2G1B, ST14, ZBTB14

Column: FSN3-13-e70239-s001.xlsx-2-Unnamed_794
Genes (8): AGBL5, CXCL12, F3, SLC3A2, SLC7A1, SSR3, TAAR5, TTC24

Column: FSN3-13-e70239-s001.xlsx-2-Unnamed_795
Genes (8): ANK3, BMP8B, C3orf62, FGF10, GNRH2, MIOX, RDH10, SLC7A10

Column: FSN3-13-e70239-s001.xlsx-2-Unnamed_796
Genes (8): CAB39, ELL, ENOSF1, NSUN6, PTGS1, THBS3, TNKS, UPP1

Column: FSN3-13-e70239-s001.xlsx-2-Unnamed_797
Genes (8): BTAF1, CDH10, COQ3, DSG3, EPHB1, HCRT, PCMTD1, SLC18A2

Column: FSN3-13-e70239-s001.xlsx-2-Unnamed_798
Genes (8): ACTR1B, EIF2AK4, GZMA, HNRNPU, LGALS3BP, PLBD2, PPP3CA, ZHX2

Column: FSN3-13-e70239-s001.xlsx-2-Unnamed_799
Genes (8): CDH11, CTBP1, FOXC2, IRX3, NMUR2, RPL7A, TNNT1, UTRN

Column: FSN3-13-e70239-s001.xlsx-2-Unnamed_800
Genes (8): ARFGEF1, E2F1, F7, GPR26, H2BW1, PDIA3, PSMD5, VDAC1

Column: FSN3-13-e70239-s001.xlsx-2-Unnamed_801
Genes (8): CCR9, EPHB2, GOT1, HBA1, KIF5B, KLK8, LIPA, UBE2E2

Column: FSN3-13-e70239-s001.xlsx-2-Unnamed_802
Genes (8): FABP5, GPX3, OAS2, PCDHA3, PRNP, QPCT, SLC11A1, STT3B

Column: FSN3-13-e70239-s001.xlsx-2-Unnamed_803
Genes (8): ABCC10, CAD, CYSLTR2, GPX7, KRCC1, LAMTOR1, NTSR1, TINAG

Column: FSN3-13-e70239-s001.xlsx-2-Unnamed_804
Genes (7): APOA4, ELOVL3, GLUD1, NTN1, RTN4RL2, TOPBP1, UCP2

Column: FSN3-13-e70239-s001.xlsx-2-Unnamed_805
Genes (8): ACE, ALB, FOXD4L5, LRBA, PHC3, PSEN2, RPH3A, SSTR4

Column: FSN3-13-e70239-s001.xlsx-2-Unnamed_806
Genes (8): CHD1L, DESI2, DHODH, PPP2R1A, PRDX2, TATDN2, TLR1, ZC2HC1C

Column: FSN3-13-e70239-s001.xlsx-2-Unnamed_807
Genes (8): ATRNL1, CTSA, F2, MRPS7, OLIG2, PTEN, RGS11, SLC1A2

Column: FSN3-13-e70239-s001.xlsx-2-Unnamed_808
Genes (8): APOE, CCR2, CHCHD10, ITGAV, KLK2, PCSK7, TUBB6, ZNF417

Column: FSN3-13-e70239-s001.xlsx-2-Unnamed_809
Genes (8): ALG10, CDC25C, CDKAL1, ERBB2, JDP2, SLC33A2, TAC1, TEAD4

Column: FSN3-13-e70239-s001.xlsx-2-Unnamed_810
Genes (8): CLEC9A, FASLG, HEPHL1, PCDHGA9, PMAIP1, PPIAL4D, RIPK4, ZNF747

Column: FSN3-13-e70239-s001.xlsx-2-Unnamed_811
Genes (8): BDNF, CLDN16, FXR2, GAPDH, GCFC2, H2BC13, PRKAR2B, XCL2

Column: FSN3-13-e70239-s001.xlsx-2-Unnamed_812
Genes (8): ADCY2, AMH, BGLAP, CAMK2A, HNRNPA2B1, ICMT, KDELR1, UTS2R

Column: FSN3-13-e70239-s001.xlsx-2-Unnamed_813
Genes (8): ABCB5, ATP6V1B2, DRD2, DSG1, MBD3L5, NMU, SLC30A1, SP110

Column: FSN3-13-e70239-s001.xlsx-2-Unnamed_814
Genes (8): BAHD1, CAMK4, FRAT2, GNA12, KCNA6, MED11, MIF, SLC2A3

Column: FSN3-13-e70239-s001.xlsx-2-Unnamed_815
Genes (8): ADRB2, CLEC7A, DUT, GAPDHS, GIPR, NT5E, TIGD1, UBQLN4

Column: FSN3-13-e70239-s001.xlsx-2-Unnamed_816
Genes (8): CDH8, FAAP24, GGPS1, GLUD2, NGLY1, PDHA1, SEMA4C, STAU2

Column: FSN3-13-e70239-s001.xlsx-2-Unnamed_817
Genes (8): AFMID, CASP7, FNBP1L, MTR, NUS1, OLAH, PCMTD2, PDIA3

Column: FSN3-13-e70239-s001.xlsx-2-Unnamed_818
Genes (8): ATP7B, CREB1, IL1B, INO80B, MTRR, PCDHGA8, TAAR5, TRAPPC6B

Column: FSN3-13-e70239-s001.xlsx-2-Unnamed_819
Genes (8): ACSL3, DECR1, DMWD, DUSP1, GPR148, MT-ND1, PRSS1, SCG5

Column: FSN3-13-e70239-s001.xlsx-2-Unnamed_820
Genes (8): CKB, DHRS7C, GPR62, HTR1B, PCDHGB1, PGAM1, RAD52, TUBB4B

Column: FSN3-13-e70239-s001.xlsx-2-Unnamed_821
Genes (8): ACY1, CCNB1, GAK, HBM, HGS, NFE2L2, RAB11A, SLC12A2

Column: FSN3-13-e70239-s001.xlsx-2-Unnamed_822
Genes (8): ALDH7A1, ATP9B, CERS3, COG6, GAL, LALBA, MDH2, SMARCD1

Column: FSN3-13-e70239-s001.xlsx-2-Unnamed_823
Genes (8): CYGB, GLI3, GPR26, IL17A, SDF2L1, SDHAF3, SLC1A5, YARS1

Column: FSN3-13-e70239-s001.xlsx-2-Unnamed_824
Genes (8): INHBE, PLIN2, PPARG, SERPINB4, SLC11A1, SLC25A48, TPP2, VWF

Column: FSN3-13-e70239-s001.xlsx-2-Unnamed_825
Genes (8): CDC42BPB, ERP27, FAP, FASTKD1, GFRA3, PDGFRB, RRM1, SLC6A4

Column: FSN3-13-e70239-s001.xlsx-2-Unnamed_826
Genes (8): ATP5F1C, CCT4, EIF2AK2, FGFR1, HTR5A, PLXNA3, SLC5A5, UCP2

Column: FSN3-13-e70239-s001.xlsx-2-Unnamed_827
Genes (7): ALKBH5, ATP1B4, NUP62CL, SSTR4, UBR5, UGDH, ZSCAN16

Column: FSN3-13-e70239-s001.xlsx-2-Unnamed_828
Genes (8): ABHD3, CRP, GALC, IL10, LIPM, NOX3, NUDT11, TXN

Column: FSN3-13-e70239-s001.xlsx-2-Unnamed_829
Genes (8): BMP2, CDH19, CNDP2, EIF4EBP3, HIBADH, ITGAM, PRKCA, RPL15

Column: FSN3-13-e70239-s001.xlsx-2-Unnamed_830
Genes (8): CRMP1, DNASE2, DUOXA1, FN1, NR5A2, PALM, SLC5A1, TNF

Column: FSN3-13-e70239-s001.xlsx-2-Unnamed_831
Genes (8): AGO4, ALDH1L2, AMZ2, CH25H, CHRNA6, NAGPA, RPL18A, TESK2

Column: FSN3-13-e70239-s001.xlsx-2-Unnamed_832
Genes (8): FGFR2, FOXO1, H2AC7, ITIH4, MOGAT2, SLC13A2, SLC6A13, TXNDC11

Column: FSN3-13-e70239-s001.xlsx-2-Unnamed_833
Genes (8): CTCF, HMGCS1, HTR7, PHYH, PPBP, RGR, TRAPPC6B, VPS54

Column: FSN3-13-e70239-s001.xlsx-2-Unnamed_834
Genes (8): GBX2, GPR148, HMGCS2, PENK, RAD51, SLC35F5, TP53, WDR5

Column: FSN3-13-e70239-s001.xlsx-2-Unnamed_835
Genes (8): ABCA1, ACHE, ALOX5, CLIP4, ERBB2, GFM1, JAK2, TUBB3

Column: FSN3-13-e70239-s001.xlsx-2-Unnamed_836
Genes (8): BMP3, CYCS, GPR78, HAS1, MATK, PRODH2, TNFAIP6, TNNT3

Column: FSN3-13-e70239-s001.xlsx-2-Unnamed_837
Genes (8): AKR7A3, AKT2, CDHR3, DUSP5, KIN, MAPK12, MYO1G, TDP2

Column: FSN3-13-e70239-s001.xlsx-2-Unnamed_838
Genes (8): DEK, DPYSL5, GBA1, GPC4, OS9, PFKFB2, STT3A, ZNF398

Column: FSN3-13-e70239-s001.xlsx-2-Unnamed_839
Genes (8): DPYSL4, H4C3, HSD17B4, IL4, LALBA, MT1X, POU5F1, TFRC

Column: FSN3-13-e70239-s001.xlsx-2-Unnamed_840
Genes (8): ACTR1A, CASR, HTR5A, NDOR1, POSTN, RAD51B, SLC9A4, UNC13B

Column: FSN3-13-e70239-s001.xlsx-2-Unnamed_841
Genes (8): MRPL13, MT-CO1, PARP12, PCDHGA4, RAC1, TAAR1, UPP1, WAPL

Column: FSN3-13-e70239-s001.xlsx-2-Unnamed_842
Genes (8): AKR1C2, ARL11, CSNK2A2, GSR, MERTK, MGAM, RPS4X, TKTL1

Column: FSN3-13-e70239-s001.xlsx-2-Unnamed_843
Genes (8): AGPAT4, EDN1, FLOT1, GLYR1, GOT1, PKM, PLAUR, TGFB1

Column: FSN3-13-e70239-s001.xlsx-2-Unnamed_844
Genes (8): B4GALT2, CTRB2, GNAI2, MYO1C, OPN4, PPP2R1A, PRR15, SPAG6

Column: FSN3-13-e70239-s001.xlsx-2-Unnamed_845
Genes (8): FBXL6, GNMT, MAN1C1, METTL21C, NR2F6, P2RX1, RIOK3, ZNF564

Column: FSN3-13-e70239-s001.xlsx-2-Unnamed_846
Genes (8): EEF2, GAPDH, GPR78, GPT2, H2AC20, LNPEP, TAP2, TGM1

Column: FSN3-13-e70239-s001.xlsx-2-Unnamed_847
Genes (8): AMD1, ASB7, HSD17B8, MLEC, MYLK, NAPA, POU4F1, RBKS

Column: FSN3-13-e70239-s001.xlsx-2-Unnamed_848
Genes (8): ABCC4, ADRB3, CAMK2A, HOMER1, MED13, POLR3B, PRSS38, RSPO4

Column: FSN3-13-e70239-s001.xlsx-2-Unnamed_849
Genes (8): ACTBL2, CCN2, DHRSX, KLHL2, PIGL, PTGIR, RRAGB, SREBF1

Column: FSN3-13-e70239-s001.xlsx-2-Unnamed_850
Genes (8): C1GALT1C1, GNA13, GRIK1, MRPL41, SEMA7A, SLC25A28, SLC2A1, TYW1

Column: FSN3-13-e70239-s001.xlsx-2-Unnamed_851
Genes (7): ACOT2, NUS1, OPN4, RACK1, SNAP25, TAS1R1, TNFSF13B

Column: FSN3-13-e70239-s001.xlsx-2-Unnamed_852
Genes (7): CFAP52, GADD45A, H2BC5, MED4, MT-ND1, RPS6KB1, SLC2A6

Column: FSN3-13-e70239-s001.xlsx-2-Unnamed_853
Genes (7): ABHD5, CLEC4G, FOXP2, GSTP1, HPR, LHX2, SNRPA

Column: FSN3-13-e70239-s001.xlsx-2-Unnamed_854
Genes (7): ADAM17, CTCF, GPR135, IL20RB, MT1F, NR0B2, PRX

Column: FSN3-13-e70239-s001.xlsx-2-Unnamed_855
Genes (7): ABCB4, CD86, DIP2C, ELF3, SLC2A9, SPTLC1, UBB

Column: FSN3-13-e70239-s001.xlsx-2-Unnamed_856
Genes (7): A2M, ACO1, CHD3, DNAJA2, IL4, PEBP1, WWC2

Column: FSN3-13-e70239-s001.xlsx-2-Unnamed_857
Genes (7): ABCA3, ASPHD1, CA2, GOT1L1, PYGL, RHOC, RPS4X

Column: FSN3-13-e70239-s001.xlsx-2-Unnamed_858
Genes (7): BLOC1S2, CCNG1, COASY, HEXB, LIPF, RRS1, SNF8

Column: FSN3-13-e70239-s001.xlsx-2-Unnamed_859
Genes (7): ABCA7, CSF1, H3C13, LIPT2, PSTPIP1, TAS1R1, TRAPPC3L

Column: FSN3-13-e70239-s001.xlsx-2-Unnamed_860
Genes (6): AK2, ALPP, ATP8A1, ITPKA, PLBD1, PTGFR

Column: FSN3-13-e70239-s001.xlsx-2-Unnamed_861
Genes (7): CYP2B6, MAPRE1, P4HTM, RBM45, RORA, SLC44A3, SLC6A1

Column: FSN3-13-e70239-s001.xlsx-2-Unnamed_862
Genes (7): ACTR1B, EMX1, HDHD3, NOX4, ORC2, SLC6A8, TRIO

Column: FSN3-13-e70239-s001.xlsx-2-Unnamed_863
Genes (7): AMPH, CWH43, EPHA3, ISYNA1, MALL, SNRPB, TMPRSS3

Column: FSN3-13-e70239-s001.xlsx-2-Unnamed_864
Genes (7): HCRT, IFNA4, NOTCH1, OAT, SLC1A1, SMURF2, TKFC

Column: FSN3-13-e70239-s001.xlsx-2-Unnamed_865
Genes (7): ANKRD26, CD7, CETP, LYZ, PCDHGB4, PFKP, TAB1

Column: FSN3-13-e70239-s001.xlsx-2-Unnamed_866
Genes (7): AMPH, ATP2A2, GABPB2, GPR37L1, HSPA1B, PECR, PSMD5

Column: FSN3-13-e70239-s001.xlsx-2-Unnamed_867
Genes (7): ADORA2A, ANGEL2, GLP1R, KLF7, PPIL4, RHO, SLC25A29

Column: FSN3-13-e70239-s001.xlsx-2-Unnamed_868
Genes (7): AMDHD1, CASP3, CCDC88B, EPHA2, SLC23A1, TLR4, UCP2

Column: FSN3-13-e70239-s001.xlsx-2-Unnamed_869
Genes (7): ATP6V0C, ERBB4, HLA-DQA1, KIF23, THOC3, TLR1, UBL4B

Column: FSN3-13-e70239-s001.xlsx-2-Unnamed_870
Genes (7): AKR1B1, ALDH3A2, BDNF, CCR5, KDM2B, PSKH2, SEMA3C

Column: FSN3-13-e70239-s001.xlsx-2-Unnamed_871
Genes (7): ACOT4, BAX, CCR2, EPS8, H4C2, SERPINB5, SLC32A1

Column: FSN3-13-e70239-s001.xlsx-2-Unnamed_872
Genes (7): BIVM, DRD2, MYH11, PGGT1B, SHH, STOM, USH2A

Column: FSN3-13-e70239-s001.xlsx-2-Unnamed_873
Genes (7): ASGR1, CAMK4, GATA6, IL2, MFRP, SPINK5, ZNF264

Column: FSN3-13-e70239-s001.xlsx-2-Unnamed_874
Genes (7): CSKMT, EGF, GATA1, GPHN, HOXA13, NLRP6, RORA

Column: FSN3-13-e70239-s001.xlsx-2-Unnamed_875
Genes (7): ACTL10, CDR2, CHRNA7, CLDN10, LIPC, NOX4, PCSK7

Column: FSN3-13-e70239-s001.xlsx-2-Unnamed_876
Genes (7): EDNRB, EPHA3, IL1B, MYLIP, NIF3L1, RUNX1, TPSD1

Column: FSN3-13-e70239-s001.xlsx-2-Unnamed_877
Genes (7): CHKA, IRAK4, JUNB, NR1H4, OPRL1, PTCH1, ZNF253

Column: FSN3-13-e70239-s001.xlsx-2-Unnamed_878
Genes (7): CDH1, ERP29, EVX2, HRH2, LIG1, MAPK3, SERPINI1

Column: FSN3-13-e70239-s001.xlsx-2-Unnamed_879
Genes (7): APEX2, CERS3, HSD17B2, ITIH4, PEDS1-UBE2V1, SLC2A5, TAB1

Column: FSN3-13-e70239-s001.xlsx-2-Unnamed_880
Genes (7): COL2A1, COX5A, GOLGA7, LLGL2, NME7, PRKCA, RDH11

Column: FSN3-13-e70239-s001.xlsx-2-Unnamed_881
Genes (7): BBS9, FGF23, HAGHL, IFNL1, PSMD5, UCP3, WNT6

Column: FSN3-13-e70239-s001.xlsx-2-Unnamed_882
Genes (7): F3, HDHD2, KRAS, MLLT3, NEU1, NTN4, RHO

Column: FSN3-13-e70239-s001.xlsx-2-Unnamed_883
Genes (7): AMIGO2, CKM, DCLRE1C, E2F6, HMGCR, OSBPL8, ZNF579

Column: FSN3-13-e70239-s001.xlsx-2-Unnamed_884
Genes (7): CASP3, FAM9C, FGF2, H1-0, H2AZ2, NET1, TSSK2

Column: FSN3-13-e70239-s001.xlsx-2-Unnamed_885
Genes (7): ADD1, CNTNAP1, CYP7A1, LIPA, MAPK1, PIGA, PTPRH

Column: FSN3-13-e70239-s001.xlsx-2-Unnamed_886
Genes (7): ECH1, FADS1, GRP, MT-ND2, PPEF1, PYGB, RPS6KB1

Column: FSN3-13-e70239-s001.xlsx-2-Unnamed_887
Genes (7): ARL15, HBD, LPA, NAALAD2, PCDH8, SNRPA, TBX1

Column: FSN3-13-e70239-s001.xlsx-2-Unnamed_888
Genes (7): ATP2A3, BAX, BMP2, ILKAP, PRSS54, QRSL1, RHBDD2

Column: FSN3-13-e70239-s001.xlsx-2-Unnamed_889
Genes (7): DEPDC7, GABARAP, GPR101, HSD3B7, NAPSA, NR6A1, RYR2

Column: FSN3-13-e70239-s001.xlsx-2-Unnamed_890
Genes (7): AADAC, ALPP, BMP1, HSPG2, SMO, TAP1, ZIC2

Column: FSN3-13-e70239-s001.xlsx-2-Unnamed_891
Genes (7): CA3, MYO1G, NME4, SEC61A1, SLC3A2, ST6GAL1, XCL1

Column: FSN3-13-e70239-s001.xlsx-2-Unnamed_892
Genes (7): AMY1A, COG4, HOXD1, PPT1, PRNP, SUB1, ZNF543

Column: FSN3-13-e70239-s001.xlsx-2-Unnamed_893
Genes (7): ATP2A2, DENR, GALR2, NCOR1, NPEPL1, RAB11A, TMPRSS12

Column: FSN3-13-e70239-s001.xlsx-2-Unnamed_894
Genes (7): DNALI1, FBXO27, MESD, OPN5, PCDHB6, RAB35, TRIM24

Column: FSN3-13-e70239-s001.xlsx-2-Unnamed_895
Genes (7): COBLL1, DPP4, HOXB1, HPN, MOS, RPL7A, TLR1

Column: FSN3-13-e70239-s001.xlsx-2-Unnamed_896
Genes (7): AMY2B, HRH1, MPP7, PCDHB15, PRSS3, SLC66A3, VPS33B

Column: FSN3-13-e70239-s001.xlsx-2-Unnamed_897
Genes (7): CCKAR, CDH10, CLEC10A, EGF, G6PD, MAPK6, SMIM3

Column: FSN3-13-e70239-s001.xlsx-2-Unnamed_898
Genes (7): CAPN8, H2BC12, PLIN2, RAD51AP1, RTN4RL1, SLC27A6, ZNF587B

Column: FSN3-13-e70239-s001.xlsx-2-Unnamed_899
Genes (7): CDH1, CDH11, GRK4, MST1, PGAP2, PNKP, ZGLP1

Column: FSN3-13-e70239-s001.xlsx-2-Unnamed_900
Genes (7): ANG, ERVW-1, F2, FABP5, GRIK2, HUNK, SEMA7A

Column: FSN3-13-e70239-s001.xlsx-2-Unnamed_901
Genes (7): CCDC63, CERS5, CLOCK, FASLG, MTERF3, NUDT5, SLC25A13

Column: FSN3-13-e70239-s001.xlsx-2-Unnamed_902
Genes (7): APOE, CCR3, CPA3, FOSL1, GOSR1, GSR, WNK3

Column: FSN3-13-e70239-s001.xlsx-2-Unnamed_903
Genes (7): HPX, HRH3, ITGAM, MLX, TMEM139, UBE4B, ZNF607

Column: FSN3-13-e70239-s001.xlsx-2-Unnamed_904
Genes (7): ALDH1B1, APMAP, DRD3, LACTB, PALM, SLC45A3, TACR2

Column: FSN3-13-e70239-s001.xlsx-2-Unnamed_905
Genes (7): ATP1B3, DDX39B, EIF1, ERVW-1, GNA15, HOXB7, ZBTB21

Column: FSN3-13-e70239-s001.xlsx-2-Unnamed_906
Genes (7): ACADS, ADCY2, APOBEC1, CEP55, G6PC1, GZMH, MAN1A2

Column: FSN3-13-e70239-s001.xlsx-2-Unnamed_907
Genes (6): BDNF, CD34, CTNNB1, NEUROD1, SLC30A5, TMPRSS11D

Column: FSN3-13-e70239-s001.xlsx-2-Unnamed_908
Genes (6): ATP12A, CLEC9A, CYP51A1, FGFR4, PIP, SLC20A1

Column: FSN3-13-e70239-s001.xlsx-2-Unnamed_909
Genes (7): ABCA6, ADH1A, EDNRB, FMO4, FOXO1, PDIA3, SYNPR

Column: FSN3-13-e70239-s001.xlsx-2-Unnamed_910
Genes (7): ADRB2, BDH2, CD44, GSTA1, NFE2L3, WT1, ZAP70

Column: FSN3-13-e70239-s001.xlsx-2-Unnamed_911
Genes (7): ABCA1, CAMKK2, COL4A2, KCNA4, LNPK, PLIN5, SLC25A20

Column: FSN3-13-e70239-s001.xlsx-2-Unnamed_912
Genes (7): ECD, GPR142, KCNA1, NDST1, POTEE, SAMHD1, SERPINA3

Column: FSN3-13-e70239-s001.xlsx-2-Unnamed_913
Genes (7): ATP12A, DNAJC12, HBA2, HOXC8, PLA2G2E, RPL31, TG

Column: FSN3-13-e70239-s001.xlsx-2-Unnamed_914
Genes (7): AP5B1, CA8, IL1B, MAP1LC3B, MAPT, POLA1, TRIB2

Column: FSN3-13-e70239-s001.xlsx-2-Unnamed_915
Genes (7): CYP2C9, DORIP1, HNRNPD, PLA2G1B, PNPLA2, PROKR1, STT3B

Column: FSN3-13-e70239-s001.xlsx-2-Unnamed_916
Genes (7): ACAN, ACTR2, CCT3, DECR1, DHDH, NFYB, ZNF600

Column: FSN3-13-e70239-s001.xlsx-2-Unnamed_917
Genes (7): CACNA1C, FOXF1, GBA1, GPNMB, HACD2, HRH2, KPNA6

Column: FSN3-13-e70239-s001.xlsx-2-Unnamed_918
Genes (7): COL5A3, CTSF, HBEGF, IFT27, IGF2BP2, SLC2A5, TNKS

Column: FSN3-13-e70239-s001.xlsx-2-Unnamed_919
Genes (7): CLASRP, ECHDC1, IFNLR1, LCP2, LIN7B, MASP1, PGM1

Column: FSN3-13-e70239-s001.xlsx-2-Unnamed_920
Genes (7): ASB5, F2RL1, IRAK2, RAD54B, TMEM131, TUBB4B, YY1

Column: FSN3-13-e70239-s001.xlsx-2-Unnamed_921
Genes (7): CYGB, EMX1, FFAR1, GPC3, KRT74, SHBG, TXNDC16

Column: FSN3-13-e70239-s001.xlsx-2-Unnamed_922
Genes (7): COP1, DSC3, KLF10, MYDGF, NPFF, OPRD1, SGK1

Column: FSN3-13-e70239-s001.xlsx-2-Unnamed_923
Genes (7): ATP11C, CDH12, CDX1, GPR132, MAP3K7, PLK2, SDHC

Column: FSN3-13-e70239-s001.xlsx-2-Unnamed_924
Genes (6): ASPRV1, AXIN1, CAV1, CDA, HSCB, SLC25A48

Column: FSN3-13-e70239-s001.xlsx-2-Unnamed_925
Genes (7): ATP6V1C1, F2RL3, GALM, PLA2G2D, ROCK2, SLCO1A2, TRHDE

Column: FSN3-13-e70239-s001.xlsx-2-Unnamed_926
Genes (7): BCKDHA, CLPS, DCDC2, HSD11B2, IFIT5, ISG20, PPIL6

Column: FSN3-13-e70239-s001.xlsx-2-Unnamed_927
Genes (7): ASB8, MAPK1, MBD4, MRE11, PCBP2, PPIAL4G, VDR

Column: FSN3-13-e70239-s001.xlsx-2-Unnamed_928
Genes (7): CCR4, CRP, DMPK, MAPK3, P2RY10, PON3, QPCT

Column: FSN3-13-e70239-s001.xlsx-2-Unnamed_929
Genes (7): AKIRIN1, DHRS7C, FZD9, MYH7, PRKCA, SEC63, XCR1

Column: FSN3-13-e70239-s001.xlsx-2-Unnamed_930
Genes (7): ALB, CCDC17, GAP43, PTPN1, SIGLEC1, SLC6A11, SLC6A13

Column: FSN3-13-e70239-s001.xlsx-2-Unnamed_931
Genes (7): EVA1B, FOXM1, MSH6, NUP85, PSMC4, SEC14L4, TG

Column: FSN3-13-e70239-s001.xlsx-2-Unnamed_932
Genes (7): HAL, LYN, MFN2, MYO1E, PTEN, RPS6KA1, TTC13

Column: FSN3-13-e70239-s001.xlsx-2-Unnamed_933
Genes (6): ITGA2B, NUP54, RAB1B, SAXO6, TNS3, TP53

Column: FSN3-13-e70239-s001.xlsx-2-Unnamed_934
Genes (7): ADPGK, ATRN, BGLAP, ERBB2, LPAR5, PTGIR, SULT1E1

Column: FSN3-13-e70239-s001.xlsx-2-Unnamed_935
Genes (7): AGBL1, AKT2, APRT, MRPL20, MT-CYB, PCSK9, PLA2G2C

Column: FSN3-13-e70239-s001.xlsx-2-Unnamed_936
Genes (7): CNBP, CNR2, CYP24A1, ENPP7, NUDT14, PCDHGA9, SEC14L5

Column: FSN3-13-e70239-s001.xlsx-2-Unnamed_937
Genes (7): CALM1, GPRC6A, HMGCS1, NOS3, SCG5, SERPINB1, UTP20

Column: FSN3-13-e70239-s001.xlsx-2-Unnamed_938
Genes (7): COL20A1, FANCG, GLYCTK, HMGCS2, HSD17B7, PRDM13, PRSS21

Column: FSN3-13-e70239-s001.xlsx-2-Unnamed_939
Genes (7): CCT5, MAN2A1, MAP2K1, MOS, OGG1, RAC1, SLC15A3

Column: FSN3-13-e70239-s001.xlsx-2-Unnamed_940
Genes (7): BRCA1, GALNT8, GNAI3, GRIP1, HTR6, KRT23, NMNAT1

Column: FSN3-13-e70239-s001.xlsx-2-Unnamed_941
Genes (7): ACR, FBXW11, MGAM, ODC1, RGS7BP, TTR, ZSCAN18

Column: FSN3-13-e70239-s001.xlsx-2-Unnamed_942
Genes (7): CYP2D6, LEF1, OPRM1, PPARG, RET, TPI1, TUBA1A

Column: FSN3-13-e70239-s001.xlsx-2-Unnamed_943
Genes (7): BSN, H2AZ2, MAPK13, MAPK15, RPL15, SDR42E1, XDH

Column: FSN3-13-e70239-s001.xlsx-2-Unnamed_944
Genes (7): ADCY4, CKS2, FFAR3, GLDC, PCDHB8, RP1, TESK2

Column: FSN3-13-e70239-s001.xlsx-2-Unnamed_945
Genes (7): ABCE1, ARID1A, ASCL1, DMXL2, FN1, MYH2, PSEN1

Column: FSN3-13-e70239-s001.xlsx-2-Unnamed_946
Genes (7): ALDH1A2, GYS2, HSPA4, MRPS5, RPS6KA3, SLC25A30, ZNF213

Column: FSN3-13-e70239-s001.xlsx-2-Unnamed_947
Genes (7): ADGRE3, H2AC20, IVD, MDH1, MYO3B, NMT2, SPTLC2

Column: FSN3-13-e70239-s001.xlsx-2-Unnamed_948
Genes (7): GPR52, H1-5, NAGS, POLD1, PSMA7, THBS1, TP53RK

Column: FSN3-13-e70239-s001.xlsx-2-Unnamed_949
Genes (6): IGF1R, KLHL31, MMP8, MYO18A, RIMKLA, TEK

Column: FSN3-13-e70239-s001.xlsx-2-Unnamed_950
Genes (7): AASDHPPT, ALPG, CDH8, DNAJA1, FGFR2, PMPCA, PPP4R4

Column: FSN3-13-e70239-s001.xlsx-2-Unnamed_951
Genes (7): CAPN11, KLHL12, KRT15, MED30, PCBP1, SLC2A1, SLC30A8

Column: FSN3-13-e70239-s001.xlsx-2-Unnamed_952
Genes (7): CLEC4A, LIMK2, NGB, PCDH12, RPL5, SCML2, SLC13A3

Column: FSN3-13-e70239-s001.xlsx-2-Unnamed_953
Genes (6): COQ10B, MTIF3, NUS1, PMM1, RET, ZNF354C

Column: FSN3-13-e70239-s001.xlsx-2-Unnamed_954
Genes (7): ALOX5, APCS, CCKAR, MTA1, NR1I2, PKM, PSMA6

Column: FSN3-13-e70239-s001.xlsx-2-Unnamed_955
Genes (7): FEN1, GEMIN6, GRK2, RPS6KB1, SPP1, TDP2, TUBB

Column: FSN3-13-e70239-s001.xlsx-2-Unnamed_956
Genes (7): CALM2, H4C3, ITGA4, MX2, PMCH, SNRPA, SYTL1

Column: FSN3-13-e70239-s001.xlsx-2-Unnamed_957
Genes (7): ASAH2B, ATP7A, GLP1R, GPR83, PPIB, SATL1, TNFSF14

Column: FSN3-13-e70239-s001.xlsx-2-Unnamed_958
Genes (7): ACTBL2, DTD2, GOT2, GSTA2, IFNL3, MRPL13, NKTR

Column: FSN3-13-e70239-s001.xlsx-2-Unnamed_959
Genes (7): PMCH, PPM1F, SAG, SCD5, SOX2, TLR4, TMED6

Column: FSN3-13-e70239-s001.xlsx-2-Unnamed_960
Genes (7): APOB, CCR5, CSNK2A2, KPNA3, SLCO4C1, TF, UTS2

Column: FSN3-13-e70239-s001.xlsx-2-Unnamed_961
Genes (7): ABHD1, ACTRT1, CSF1, EDN1, PKP4, PROKR2, SRPRA

Column: FSN3-13-e70239-s001.xlsx-2-Unnamed_962
Genes (6): BACE1, DNAJA4, FAM162A, GPT2, ILKAP, PKLR

Column: FSN3-13-e70239-s001.xlsx-2-Unnamed_963
Genes (6): CYP4F3, EQTN, GABARAP, KIF3B, NPFFR2, PIGN

Column: FSN3-13-e70239-s001.xlsx-2-Unnamed_964
Genes (6): ALPP, DNM1, HMOX1, LGALS7, OSTM1, PAPSS2

Column: FSN3-13-e70239-s001.xlsx-2-Unnamed_965
Genes (6): CAND2, CYBB, FBXO41, SHH, YME1L1, ZBTB12
